Paper: PMC9335987
Gene lists read by software from the paper's tables and supplementary files (Rummagene). Names were converted to human gene symbols, whatever the organism studied; row order is not kept.

Column: 12931_2022_2089_MOESM1_ESM.xlsx-ST_3-Unnamed_1
Caption: BMI trajectories were associated with at least one lung function parameter, FVC, FEV**1**  Additional file 1. Supplemental Tables. Association of BMI trajectory and lung function via DNA methylation
Genes (1158): AAK1, ABCA7, ABCD2, ABCD3, ABHD10, ABHD16A, ABITRAM, ABLIM2, ABR, ABTB1, ACAP3, ACHE, ACLY, ACOXL, ACTR6, ADAM12, ADAM15, ADAM22, ADAMTS17, ADAP1, ADARB2, ADCK2, ADD3, AFAP1, AFF1, AFF3, AGL, AGRN, AIF1, AKR1C1, AKR1C2, AKR1C3, ALDH16A1, ALG1, ALG9, ALOX12B, ALOX15B, ALOX5AP, ALOXE3, ALPK1, AMN1, ANKK1, ANKRD10, ANKRD65, ANP32A, ANP32B, ANTXR2, ANXA4, AP1AR, AP1G1, AP1S1, AP2A2, APEH, APLF, APOLD1, APOM, AQP1, ARHGAP22, ARHGAP25, ARHGAP29, ARHGAP42, ARHGAP44, ARHGEF7, ARHGEF9, ARID3A, ARL4A, ARL6IP5, ARL8B, ARMCX1, ARMCX2, ARMCX3, ARMCX4, ARMCX6, ARPC5L, ARRDC1, ARRDC5, ARSK, ASB7, ASCC3, ASXL1, ATF4, ATG4C, ATP11A, ATP1B2, ATP5F1C, ATP5F1D, ATP6AP2, ATP6V1A, AURKAIP1, AUTS2, AZU1, B3GALT6, B3GAT2, BAG6, BAIAP3, BANP, BCAS3, BCCIP, BCKDHB, BCKDK, BCL7C, BCOR, BEGAIN, BEST2, BHLHE40, BLOC1S5, BLTP3A, BMF, BMP6, BMP8A, BMP8B, BRAF, BRD9, BRME1, BSN, BTK, BUB1, BUB1B, C19orf53, C19orf73, C1QBP, C1QTNF12, C1orf159, C2, C4A, C4B, C4orf36, C6orf47, CAB39L, CACNA1H, CACNA1I, CALN1, CALR, CAMK1D, CAMSAP3, CAMTA1, CAND2, CAP1, CAPN13, CAPRIN2, CAPZA1, CARS2, CC2D1A, CCDC3, CCHCR1, CCNB2, CCNB3, CCNL2, CCT2, CD151, CD163, CD163L1, CD209, CD37, CD53, CD83, CD96, CDADC1, CDC14A, CDC42EP4, CDH1, CDH3, CDK13, CDK5RAP1, CDKN1B, CDS2, CDYL, CDYL2, CENPP, CEP192, CEP76, CEP78, CEPT1, CERS3, CFAP68, CFB, CFD, CHCHD4, CHCHD5, CHD3, CHD6, CHI3L2, CHID1, CHLSN, CHRNA9, CHST10, CHTF18, CHTF8, CIRBP, CKAP2L, CKS1B, CLC, CLCN5, CLDN15, CLEC18A, CLEC4C, CLEC4G, CLIC1, CLK2, CLPTM1L, CLXN, CLYBL, CMTR2, CNEP1R1, CNIH4, CNKSR3, CNN2, CNNM1, CNP, CNTROB, COG6, COL13A1, COL26A1, COL28A1, COMMD7, CORO2A, CORO2B, COX10, COX19, COX6C, CPNE3, CPPED1, CREBL2, CRISP2, CRISP3, CRK, CSNK2B, CTBP1, CTF1, CTNNA2, CTNNAL1, CUX2, CWC15, CXorf38, CYB5D1, CYB5R2, CYP21A2, CYTL1, DAAM2, DAPP1, DBF4, DBT, DCAF15, DCST1, DCST2, DCT, DDAH2, DDIT4L, DDR1, DDX11, DDX47, DDX54, DEGS1, DEGS2, DENND2D, DENND5B, DEPDC1, DEPDC4, DERL2, DGKQ, DHPS, DHRS3, DHX32, DHX33, DHX58, DISP1, DLC1, DLG3, DLL3, DMAC1, DMD, DNAAF2, DNAH2, DNAJB14, DNAJC7, DNASE2, DOCK4, DOCK7, DPH7, DPM3, DRAM2, DRC10, DRG1, DRP2, DSP, DTD2, DTWD1, DTX1, DUSP16, DUSP18, DVL1, DXO, DYNLRB2, DYRK1B, DYSF, ECHDC1, EDA, EDEM1, EDRF1, EFNA1, EFNA3, EFNA4, EHBP1, EHMT1, EHMT2, EID2, EID2B, EIF1, EIF1B, EIF2AK4, EIF3F, EIF4E3, ELAC2, ELANE, ELAVL1, ELOVL4, ELP1, ELP4, EMB, ENAM, ENDOD1, ENPEP, ENTHD1, ENTPD3, ENTREP3, EOGT, EPB41L3, EPB41L4A, EPHB4, ERC1, ERCC4, ERCC6L, ERG, ERH, ESF1, ETS2, EVI5L, EVL, EXD2, EXOC6, FADD, FAH, FAM174C, FAM177B, FAM186B, FAM227B, FAM241B, FAM81B, FAM9C, FAN1, FANK1, FAR1, FARS2, FARSA, FASTKD3, FBL, FBN2, FBXL19, FBXO15, FBXO28, FBXO33, FBXO43, FBXO48, FBXW9, FCER2, FCGBP, FCGRT, FDPS, FDXACB1, FGFRL1, FIS1, FKBP10, FKBP1A, FLAD1, FLT3LG, FMNL3, FN3K, FN3KRP, FNDC3A, FOXK2, FOXP1, FRMD4A, FRS2, FSIP1, FUS, FXN, G2E3, GAK, GAL3ST1, GALNT14, GAS2L3, GBA1, GCDH, GEMIN8, GET3, GET4, GGACT, GHDC, GLA, GLCCI1, GLYR1, GMCL1, GMFG, GNA13, GNAQ, GOLGA1, GOLGA8H, GOT1, GPANK1, GPER1, GPM6B, GPR146, GPR150, GPR176, GPR19, GPR33, GPR88, GPRC5D, GPX4, GRAMD1C, GRAP2, GRID1, GRIN3B, GRSF1, GTF2H2C, GTF2H4, GTF3C6, GTPBP4, GUCY2D, GYPC, H2AZ1, H3-5, HAP1, HAS3, HBB, HBD, HBG1, HBG2, HCN3, HDAC8, HEATR3, HEATR5A, HEBP1, HECTD1, HEMGN, HERC4, HES4, HES7, HEY1, HEYL, HMGB1, HMGN5, HNRNPH2, HNRNPH3, HOOK2, HPCAL4, HS2ST1, HSD3B7, HSPA1A, HSPA1B, HSPA1L, HSPH1, IARS1, IDI1, IDO2, IDUA, IER2, IGHMBP2, IL18BP, IL1B, IL27RA, IMPG2, INCA1, ING1, INKA1, INSIG1, INTS11, IP6K1, IPO8, IQSEC1, ISG15, ISM1, ITGAM, JAK2, JUN, JUNB, JUP, KASH5, KAT2A, KAT8, KATNAL1, KBTBD12, KCNA5, KCNA6, KCNAB3, KCNG1, KCNH3, KCNH4, KCNN3, KDM4B, KDM4D, KDM6B, KHDRBS2, KIF1C, KIF20B, KIF21A, KIF23, KIF3B, KIN, KISS1R, KLF1, KLF13, KLHDC4, KLHL11, KLHL17, KRABD5, KRTCAP2, LACTB2, LAMTOR3, LAPTM5, LARP4B, LARP7, LAYN, LCLAT1, LDLRAD4, LGALS12, LHFPL6, LIMK2, LMF1, LMO4, LONRF1, LONRF2, LPAR1, LPIN3, LRATD2, LRFN2, LRIF1, LRIG2, LRP6, LRR1, LRRC37A3, LRRC39, LRRC4, LRRC49, LSM2, LURAP1L, LY6G5B, LY6G5C, LY6G6C, LY6G6F, LYL1, LYRM4, LYZ, MACF1, MACROD2, MAEA, MAML3, MAN2B1, MANSC1, MAP2K7, MAP3K9, MAPK8, MARVELD2, MAST1, MATN1, MCEE, MCF2L, MCM10, MCM2, MCOLN1, MCRS1, MCTP2, MCUR1, MED16, MED29, MFSD2A, MGAT2, MGAT3, MGLL, MGST2, MIDN, MIEF1, MIMS1, MINDY2, MIOS, MIS12, MITF, MKRN2, MME, MMP21, MOB1B, MOCS1, MON1A, MON2, MORC2, MOV10, MPIG6B, MPLKIP, MRGBP, MRI1, MRPL16, MRPL20, MRPL41, MRPS27, MRPS28, MRPS33, MRTFB, MSH5, MST1, MST1R, MTMR10, MTRR, MTX1, MUC1, MXD1, MXRA8, MYCL, MYEOV, MYO1C, MYO1D, MYO1E, MYOF, MYSM1, MYT1, N4BP2, NAA38, NAA50, NACC1, NAGK, NAGPA, NALF2, NANOS3, NANS, NARF, NCAM1, NCBP1, NCOA2, NDUFAF5, NDUFB2, NDUFS7, NELFE, NEU1, NFAT5, NFATC2, NFIB, NFIX, NHSL2, NKIRAS2, NOB1, NOC2L, NOL8, NOSIP, NQO1, NR5A1, NR6A1, NREP, NRG1, NSMAF, NT5C3B, NTRK2, NUBPL, NUMA1, NUP107, NUP88, NVL, NXN, OAS1, OAS2, OAS3, OCLN, ODAD4, OFD1, OLFML2A, OPTN, ORAI3, OSBP, OSBP2, OSBPL10, OTUD7A, OTX1, OXCT2, PABIR1, PABPC4, PAF1, PAIP2B, PAK6, PAQR5, PARK7, PARP8, PARVA, PATL1, PATZ1, PAXIP1, PBLD, PBXIP1, PCCA, PCDHGA10, PCDHGA6, PCDHGA7, PCDHGB3, PCDHGB6, PCMTD2, PCNA, PCP2, PDCL3, PDE4D, PDP1, PDPR, PDS5A, PDZD2, PER1, PER3, PES1, PET100, PEX11G, PHACTR1, PHF11, PHLDB2, PHLPP2, PIH1D1, PIK3IP1, PIN4, PIP5K1B, PISD, PLAAT5, PLCH1, PLCXD2, PLEKHD1, PLEKHG2, PLEKHN1, PLGRKT, PLOD3, PLXNC1, PMVK, PNPLA4, PNPLA7, PODNL1, PODXL2, POLE2, POLR1B, POLR2E, POLR2K, POLR2L, PON2, POU5F1, PPARG, PPFIA1, PPFIA3, PPFIBP2, PPIE, PPL, PPM1H, PPM1J, PPP1R17, PPP1R3G, PPP1R9A, PPP2R1B, PPP4R4, PRDM2, PRDX2, PROKR2, PRPF40B, PRPS2, PRR12, PRRC2A, PRRG2, PRSS36, PRSS53, PRSS8, PRTN3, PSAT1, PSMC4, PSMF1, PSMG2, PTCD2, PTGER3, PTPN13, PTPN2, PTPRM, PTPRS, PUSL1, PYCARD, PYGO2, QTGAL, R3HDM4, RAB33B, RAB38, RAB3IP, RAB40B, RAB5C, RAB9A, RABEP1, RAD17, RAD23A, RAD51B, RAD52, RADIL, RAF1, RANBP9, RAP1B, RASAL1, RASGRF2, RBAK, RBM12B, RBM47, RBM6, RCBTB1, RCN3, RETN, REV3L, RFESD, RFX1, RGPD5, RGPD8, RGS9, RHOBTB3, RHOC, RHOH, RITA1, RLN1, RLN2, RMDN1, RNASEH2A, RNF111, RNF121, RNF123, RNF146, RNF152, RNF182, RNF185, RNF212, RNMT, ROR2, RPA3, RPAIN, RPF2, RPH3A, RPL13A, RPL14, RPL32, RPL35, RPL36A, RPL36AL, RPLP1, RPP40, RPS11, RPS16, RPS29, RPS4X, RPUSD1, RSPO4, RTCA, RTL5, RUFY2, RUFY3, SACK1F, SAMD4B, SAPCD1, SASS6, SAXO5, SAXO6, SBNO2, SCAF8, SCAI, SCAMP3, SCFD1, SCG2, SCIMP, SCIN, SCNN1D, SCYL2, SDCBP, SDCBP2, SDF4, SDK2, SEC14L4, SEC14L5, SEC14L6, SEH1L, SEMA3C, SENP7, SERINC2, SERPINA1, SERPINE1, SESN3, SETD1A, SETD7, SETDB2, SFI1, SGPP2, SH3BGRL, SHC1, SIDT1, SIK2, SIRT1, SKIC2, SKIC3, SLC12A2, SLC12A7, SLC12A9, SLC16A1, SLC17A7, SLC20A1, SLC23A2, SLC25A29, SLC25A36, SLC25A40, SLC26A1, SLC29A4, SLC2A13, SLC2A14, SLC35A3, SLC35E3, SLC35E4, SLC39A9, SLC50A1, SLC52A1, SLC6A16, SLC6A19, SLC7A3, SLC7A5, SLC8A1, SLTM, SMAP1, SMARCAD1, SNAPC2, SND1, SNPH, SNRNP27, SNRNP40, SNRNP48, SNTA1, SNTG2, SNX29, SORCS2, SOX8, SPAG1, SPATA9, SPATS2, SPICE1, SPIRE1, SPON1, SPON2, SPRY2, SPRY3, SPTLC1, SPTLC3, SRI, SRP14, SRRT, SRSF8, SSBP2, ST7L, STAT3, STAT5A, STAT5B, STEAP4, STK11, STK32B, STT3B, STX10, STX1B, STX3, STX4, STXBP2, SUGCT, SUN1, SUPT5H, SUSD4, SYCE2, TAB1, TAB3, TAF3, TAF7, TANGO6, TAS1R3, TBC1D2, TBCD, TCF19, TCN1, TCN2, TEAD2, TERT, TFG, TGFBR3L, THBS1, THBS3, THUMPD2, TIFA, TIMM22, TIMM44, TIMM50, TIMM8A, TJP2, TLN2, TLR5, TLR7, TLR8, TMCC3, TMEM161B, TMEM175, TMEM178A, TMEM178B, TMEM230, TMEM259, TMEM40, TMEM43, TMEM67, TMEM88, TMF1, TMLHE, TMPRSS5, TMSB4X, TMX4, TNFRSF18, TNFRSF4, TNFRSF9, TNPO2, TNRC18, TNRC6B, TNXB, TOLLIP, TP53, TPCN2, TPRA1, TPSAB1, TPSB2, TRAIP, TRAM1, TRAPPC1, TRAPPC2, TRAPPC9, TRARG1, TRIB2, TRIM14, TRIM46, TRIM56, TRIO, TRIP13, TRIP6, TRIR, TRIT1, TRMT1, TRMT10A, TRMT13, TRMT9B, TROAP, TRPM4, TSEN2, TSHZ3, TSPAN4, TSTD2, TTC12, TTK, TTL, TTLL10, TUBA1C, TUBGCP3, TXNDC5, UBA3, UBA7, UBE2I, UBE2J2, UBN1, UBXN2B, UFSP1, UHRF1, UROS, USP1, USP27X, USP6, USPL1, UTP3, UTS2, UVSSA, VAMP3, VARS1, VARS2, VCAM1, VKORC1, VPS13B, VPS13D, VWA7, VWDE, WARS1, WDFY4, WDR18, WDR25, WDR26, WDR37, WDR45B, WDR83, WDR83OS, WHR1, WIPI2, WLS, WNK1, WNT7A, WRAP53, WRN, WWP2, XAB2, XKR9, XPA, XPC, XPNPEP1, YEATS4, YJU2B, YTHDC1, YWHAE, YY1, ZBED2, ZBTB12, ZBTB14, ZBTB7B, ZCCHC14, ZCCHC17, ZCCHC9, ZDHHC11, ZEB1, ZFAND2A, ZFAND6, ZFP3, ZFP36, ZHX3, ZMAT1, ZMAT4, ZMIZ1, ZMYND19, ZNF19, ZNF23, ZNF232, ZNF267, ZNF292, ZNF358, ZNF366, ZNF385C, ZNF438, ZNF44, ZNF442, ZNF443, ZNF490, ZNF519, ZNF546, ZNF563, ZNF564, ZNF594, ZNF638, ZNF646, ZNF668, ZNF709, ZNF791, ZNF799, ZNF860, ZNHIT1, ZRANB2, ZSWIM4, ZW10

Column: 12931_2022_Article_2089.nxml--Unnamed_11
Caption: in males, and at 10 CpGs with expression of 78 genes in females (Table **3**)  Associations of DNAm with expression of mapped genes within 500k bpsLARP7LINC00469TRAM1CWC15KLHL11TRIP13DDX11CHRNA9SUSD4CNIH4DEGS1DYNLRB2PARVADHRS3TMEM88COX10SLC25A36EFCAB1AUTS2ARHGAP42MAST1FARSA
Genes (20): BEGAIN, CACNA1H, CAMTA1, CORO2B, DEGS1, DHRS3, DHX58, DIO2, DNAH5, FARSA, FBXO21, GRIK2, HPSE2, LHFPL6, MAGI3, PCDHB15, PPFIA1, SCIN, TRAM1, TSPAN11

Column: 12931_2022_Article_2089.nxml--Gene
Genes (21): ARHGAP42, AUTS2, CHRNA9, CLXN, CNIH4, COX10, CWC15, DDX11, DEGS1, DHRS3, DYNLRB2, FARSA, KLHL11, LARP7, MAST1, PARVA, SLC25A36, SUSD4, TMEM88, TRAM1, TRIP13
